Gene lists read by software from the paper's tables and supplementary files (Rummagene). Names were converted to human gene symbols, whatever the organism studied; row order is not kept.

Genes (284): CA9, C5AR1, MUC1, BZW2, EIF2B2, CCDC81, TANK, JAG1, CASP4, NFKBIA, PLAU, NUAK2, S100A16, CTNND1, EGFR, TRAF7, IL15RA, GTSE1, HOMER3, IRAK4, CCDC59, EDNRA, SAMHD1, SLC16A3, RAB8A, ADAM12, IQGAP1, FANCI, MYBL1, TULP3, PDIA5, PDGFC, TMEM218, TRIM38, SUCLG2, ZIC4, ODC1, C8orf33, ANXA1, PRKD1, C3orf38, SLC4A2, CFAP97, SIPA1, CRLF3, VASP, LMCD1, KIF18B, MYO1C, SRFBP1, ZNF227, CYBC1, CORO1B, NMB, SRA1, CKAP2L, TNFRSF12A, TES, ITGB5, DDX23, NUBP1, AMDHD1, MRPL42, TRIP6, COQ8B, HDAC3, WASF2, ITGB1, IQGAP2, CYP20A1, OTULIN, TMEM258, ZNF655, LGALS1, PRC1, HSPB1, SNX33, NUDT16L1, LIMA1, GSTP1, FAIM, SLC35F5, FMNL3, IFRD1, TEX9, WDR53, NEDD1, CCDC15, NCK1, MARCHF7, PALLD, PTPN12, PIP5K1A, NEDD9, RFLNB, ACOT9, PSTPIP2, NPL, SLC38A6, ASPM, VANGL1, GOLPH3L, SMAD1, FHL1, SKA3, CD9, SLC3A2, CDC42EP4, CTNNB1, HSCB, ZNF20, HPS3, METAP2, ITGB8, CD81, CD4, MCAM, MARCKS, SMO, PRDX6, ITGA7, SH3PXD2B, PDCD2, GLE1, HAPLN3, KNOP1, PLEKHA4, C14orf93, CAVIN1, POLE, ENAH, OAS3, ADAMTSL4, ZC3H12A, S100A2, ITPRID2, NUP43, RRP8, CCDC97, BNIP2, CELSR1, CDCA5, DAB2, FARS2, ATP10D, BOC, LGALS3, HTRA3, XRCC5, FZD1, LRRC17, RIOK2, MED28, PDLIM5, MSN, UBE2D4, ABCD1, SAAL1, CALD1, ABCC3, NUP35, OSGEP, HYCC1, YES1, SLC43A1, SLC39A14, LCP1, PLTP, SPATA12, RABEPK, PPP1CA, NIBAN2, SLC16A1, UBE2C, PHLDA1, HERPUD1, CAST, MAP4K1, STAG2, TXNIP, ABCC4, C1QBP, HROB, S100A12, KIRREL1, RPIA, MYOF, ZNF599, PARP14, PGD, EFHC1, ATG3, IFI30, SNAP23, SRPRB, ABCB4, LAX1, FLNA, PPP4C, PHACTR4, CD44, BST2, TMEM43, SLC1A5, FLAD1, WDR12, CAD, TTC23, HSPG2, GNAI2, MEPCE, RAB13, SETDB1, SLC4A7, SMAGP, TBCE, ARHGAP18, RNF114, KNTC1, RAB23, ABHD3, PYGL, DIAPH3, STAMBP, RASSF1, FYB1, MSH6, CCT3, HMOX1, RDX, FAS, LRRC69, PSMD9, BRCA1, SP3, ERCC6L, FLT4, DDIAS, STK17B, B2M, DCBLD2, ERLIN2, FILIP1L, NVL, LAMA4, NFE2L2, EPB41L5, COL6A2, RELL1, RIPK1, PDAP1, PCBD2, ATP6V0A2, AVEN, PAK1IP1, NIBAN1, EIF5B, CIP2A, KLHL7, GPR157, PRICKLE3, AFAP1L1, ODR4, HSH2D, NT5E, CIB1, BTN3A3, INTS12, PIGN, C17orf58, CFAP418, RRM1, FANCG, NAB1, TDG, NSL1, TMEM97, VSIG4, CFLAR, RHOA, DDX60L, MLH1, PPP1CB, PKN2
Column: 41598_2022_27161_MOESM1_ESM.docx-0-Gene
Caption: using limma (v. 3.24.15, R package)27. According to these criteria, 287 genes (Supplementary Table **S1**)  Supplementary Information

Paper: PMC9803684
